Paper: PMC2774850
Source: Rummagene, which extracts columns of genes from supplementary tables. Genes are given as human symbols even where the study used another organism, and not in the table's order.

Column: v1.xml-TABLE_I-Gen
Genes (21): AHI1, ARX, ATRX, CREBBP, DCX, EFNB1, EP300, FGFR2, FKTN, GLI3, HESX1, L1CAM, MID1, PAFAH1B1, POMGNT1, POMT1, POMT2, PTCH1, RAB3GAP1, SLC12A6, ZEB2
